Gene lists read by software from the paper's tables and supplementary files (Rummagene). Names were converted to human gene symbols, whatever the organism studied; row order is not kept.

Genes (7): EZH2, FOXM1, FOXO1, GLI1, IGF1R, NKX2-2, NR0B1
Column: ijms-24-15173.nxml--Genes
Caption: between disease and the association type of the seven reviewed genes are depicted in **Table 1**  Seven reviewed genes and their association with diseaseIGF1RDAX-1NKX2.2GLI1EZH2FOXO1FOXM1

Paper: PMC10607184
